Gene lists read by software from the paper's tables and supplementary files (Rummagene). Names were converted to human gene symbols, whatever the organism studied; row order is not kept.

Genes (14): ABCA4, MKS1, RIMS1, RB1, PCARE, CEP164, NPHP4, PDE6B, BBS5, IFT140, ABCC6, GPR179, GRM6, TTC21B
Column: bsr-39-bsr20181544_Supp1.xlsx-Sheet1-Gene_refGene_Gene_refGene_annotation_provided_by_ANNOVAR

Genes (13): IFT140, ABCA4, MKS1, CEP164, PCARE, RIMS1, RB1, NPHP4, GPR179, GRM6, TTC21B, ABCC6, PDE6B
Column: bsr-39-bsr20181544_Supp1.xlsx-Sheet1-Gene_knownGene_Gene_knownGene_annotation_provided_by_ANNOVAR

Paper: PMC6438871
